Paper: PMC12021041 (part 3 of 8)
Gene lists read by software from the paper's tables and supplementary files (Rummagene). Names were converted to human gene symbols, whatever the organism studied; row order is not kept.

Column: ADVS-12-2413819-s001.xlsx-Liver-gene
Genes (1193): SOX17, KCNIP4, CA2, SLC25A4, LONRF3, HLA-DQB2, DLK1, GANC, NAV3, NCOA7, PLAU, TDO2, MARCHF1, PLAC8, MALT1, USP36, NUF2, RASD1, SFRP5, PKD2L2, OSM, CRYAB, EMILIN1, FSTL5, ACSS3, PRC1, HPGDS, NFE2L2, IRF4, TUBB2A, IL15, LHFPL3, ITGAM, EMB, TSPAN8, YPEL2, MOGS, ZC3H12B, SERPINB1, GPR171, LMAN1, CASQ2, SUCNR1, ELOVL7, HERC5, SLPI, MECOM, GMPR, PDE10A, ABI3BP, GAS7, TNFRSF6B, COL19A1, NANS, AHSG, CHI3L1, ANKRD42, BMPER, HAPLN3, RBFOX1, IKZF2, HCK, GPC5, NOL4, IER3, GRID2, CXCL8, DNAH8, MALRD1, NUSAP1, CD36, GNG11, ASXL2, DOCK3, NEXN, GLCE, TACSTD2, UNC13C, TP53INP1, CLEC7A, SPINK5, KRT19, DSEL, PLBD1, GPNMB, RPN2, OLR1, MTHFD2L, MAMDC2, MITF, BIRC5, SH3BGR, LRRC49, LPAR1, AGBL4, ITGBL1, GLIS3, DLGAP5, VTN, SLC25A21, ITGA2, TMEM108, GADD45G, RORA, CPVL, PLPP3, MARK2, HECW2, MAN1A1, HERC6, MYOM1, OSMR, STC1, FYB2, FBN1, C1QC, AGAP1, EXOC6B, PTN, TANC2, IGF1, FAM186A, FCER1A, KBTBD12, CLEC14A, MAP1B, UST, NWD2, COL1A2, HSP90B1, KRT7, PACRG, ATP6V1A, SPC25, IL2RA, S100A12, GRAMD2B, LGALS3, PRDM6, APOB, AKAP12, IL1R2, SGCZ, ARMC3, ATG7, ALB, FAP, NRP1, CFP, SEC61G, ADGRE1, TRPM3, KCNMB1, DOK6, PIK3C2G, AGTR1, NCAM1, SANBR, CLMN, CD80, ECSCR, PCOLCE2, KIF18A, TCF21, CUTC, NXPH1, CLDN5, MACC1, KIF11, ADIRF, BMX, FBLN1, CLEC5A, DCLK3, TNFSF18, CNKSR3, PTGS2, ADAMTS9, SPACA1, KCNN3, CCDC158, RYR3, ECM1, LTB, RGS5, MYO1B, RPTOR, FBLN5, BUB1, CAT, DNMBP, IL22, RTL3, AGR2, GPAM, RASSF6, ACKR3, SMC2, TRHDE, KNG1, GCNT3, CTSB, ALDH3A2, GYG1, MEI4, HSPA6, ABCA9, GDF6, HSPG2, HDX, FLRT2, LDLRAD4, PDE7A, KIF6, CYP2U1, FBXL7, SNCAIP, NUGGC, ABCA6, CCN1, C5, EGFLAM, DSTN, RAB44, BASP1, LRRTM3, SEPTIN4, PLA1A, BTBD9, HRG, BICDL1, PRTG, MIB1, DNAJB11, COL1A1, GABRG3, SCLT1, THSD4, PTH1R, NRG2, LEF1, KCND2, GATA2, SPOCK1, SMOC2, PAH, LIMCH1, RNF150, SRBD1, CDH11, AFG2A, IL33, HSD17B2, FAM167B, E2F7, NCF1, NLGN1, ANKDD1B, NLRP12, CATSPERE, MFGE8, CNBD2, HIBCH, MMP1, CEP112, FADS2, PIGN, ZBTB7C, ALK, CFAP45, CD83, SORCS3, H2AC20, TFPI, LMNTD1, PLD5, CCBE1, ANGPTL6, MCAM, MYRIP, RRAD, SGO1, ENPP2, MCTP1, FUT2, MYO5C, WWC1, CNN1, KIT, CDK14, PRR11, ADGRG3, FILIP1L, RIMS1, TGFBI, THBS4, RAPGEF4, ST3GAL4, ONECUT1, COL9A1, CNMD, FNIP1, COLEC11, OLFML3, DEUP1, GPATCH11, RAD51B, CREB5, SPARC, CSMD3, RANBP17, ADAMTSL1, CFB, CD200, MLIP, ST6GALNAC3, ASIP, EGFL7, GJA5, ARRDC3, TLL2, MAGI1, FAM184A, ATRNL1, FHOD3, NEGR1, RUBCNL, NFYA, LIN9, GCSAM, UBE2T, IFNG, PRKAR2B, SOX5, PCNX2, IL23R, SPI1, EFCAB5, ADAM22, ANO3, TLR7, SERPINA3, IGFBP5, PTGS1, BMP2, TGFB2, ART3, MS4A7, CD40LG, SPOCK3, HOMER1, POLN, PLCB4, GRB14, LRRIQ3, IGSF21, MASP1, ERG, MSRB3, IFIH1, AQP5, ASGR2, POU6F2, DLG2, ITIH4, STK33, STMN1, CASP8AP2, LRAT, IL18, RIPOR3, MRC1, BATF3, TBC1D9, CSMD1, PPP1R17, NELL1, DHRS9, MMRN2, CACNA2D3, MYDGF, MRPL1, TTC29, KIF23, PTPRD, SFRP1, PAK5, SIK3, MFAP4, ALOX5AP, TNC, PAX2, CWC25, CEP126, MEDAG, SERPINE1, CD4, LRRIQ1, ANKDD1A, IL7R, TSPO, PCDH19, KDR, PRKAR2A, GRHL2, ANO4, PRDX4, IL10, NR1H4, SYTL2, PCSK2, DAO, CHP2, HMGCLL1, RASGRP1, NAPSA, ENOX1, MYH10, PARD3B, PTAFR, DNAH12, MAP2K6, OSCAR, CLU, PPP1R12B, SH3RF3, SMC4, UACA, IFIT2, EDEM3, CLSPN, TOP2A, GJA4, CENPF, MREG, NEBL, LMTK2, GRIK1, ALDH1A3, SLC46A2, SPCS3, MSR1, TAGLN, HSPA9, MMP9, SNAP91, PLCXD2, PLEK, PRUNE2, MACROD2, NMNAT3, SLC24A3, PIM2, TENM1, SLC23A2, SOX9, JAM2, TRIM69, OIT3, STK32A, PLS3, ISLR, ARHGAP39, SIMC1, SPP2, SLC11A1, INHBA, DPYD, PDE4D, TFPI2, PLAC1, KLHL13, PROX1, ADGB, BMP6, LGALS2, TUBA1C, CHODL, SDF2L1, NRG4, BCL2A1, CKAP4, CX3CL1, STX3, BHLHE41, TM4SF4, DISC1, SYT1, KIF14, DUSP2, GJA1, FZD3, TXNDC5, BRCA2, EFEMP1, STAB2, CDKN3, PCDH7, ABCA8, MGP, OPCML, BNC2, CPM, TRIM16, DEPTOR, BAIAP2L1, POLQ, EREG, SPAG9, ACTG2, FGF12, PCSK5, COL3A1, GTF2A1, XCR1, ITGA7, NOS2, MCF2L2, TENT5A, FIBIN, ACKR5, DTL, LEAP2, ISM1, COL12A1, HMCN1, CFI, TFF1, ANKRD33B, UGGT2, SOX6, EPCAM, KIF4A, CSF2, ATP10A, BPI, SLC16A10, KIF20A, PIGR, ATP1B1, SPARCL1, NET1, KLRD1, C1QB, LAMA2, CNTNAP4, SNAI1, CDK1, FAM180A, COL4A4, C1R, ESYT3, SLIT1, GPR183, CERS6, CD68, TLR2, MLF1, DCSTAMP, STAB1, MYO16, RGS18, ICE2, EHF, NCAPG, MMP2, HM13, HPSE2, APOE, CTNND2, AMBP, NKAIN3, JCHAIN, ZNF366, DDX60, RGS7BP, SYNPO2, HS6ST3, TMEM258, DNASE1L3, TF, FBXL20, RERGL, FGG, TTC28, ADAMTS6, EPCIP, CALD1, SQLE, MCC, PID1, SLC44A4, SLC4A4, TENM2, SMAD1, MAGI2, GATA3, RSPH1, CP, MRC2, MS4A2, PTPRN2, NRP2, APOLD1, KCTD12, ANKRD1, CYCS, WNK2, COL6A2, BGN, DCN, LOX, NUMB, RRBP1, ERLEC1, PLA2R1, NFE2, APLNR, LYVE1, ATL1, TMEM176A, LAMB1, CTLA4, DLL1, GRK4, FGB, TLR4, SLC17A9, SPMIP4, TNFRSF17, FILIP1, C1S, BANK1, RELN, CDKN1C, CYSLTR2, SDK2, SHTN1, LGMN, CLDN10, DCDC1, SLC22A3, FGGY, CLEC9A, BACH2, SERPINB10, CXCL12, POU2AF1, CNTNAP5, DCP1A, NAALADL2, CRYBB1, FKBP11, CLDN11, CHSY3, VCAM1, COL5A2, PLS1, ACOD1, SLC8A1, FABP5, DSCC1, TPD52L1, CXCL10, ZNF609, SLC29A1, EOMES, EYA4, GAB2, TLR8, MDM4, IL1R1, PCOLCE, RAB20, DNAH14, HYAL2, THBS1, CDCA3, GLUL, GUCY2C, RIGI, MAFB, SPAG5, PALLD, CGNL1, RAP1GAP2, PTX3, ADAMTS3, FAM13C, LST1, PLAT, LMCD1, CREB3L2, TGM3, SYCP1, NPR1, STPG2, LRP1B, EFHC1, CCR4, EDNRB, KBTBD11, TM4SF18, ADAMTS5, RSPO3, LHX2, EIF2AK3, CCL8, SEMA3A, RGCC, EMILIN2, KIF20B, NOS3, KCNJ15, PRKN, SFMBT1, COL6A1, CHST12, CXADR, P2RY13, CYP7B1, RRM2, LAD1, CD300LG, FBLN2, NTM, TENT5C, PBX3, TNFAIP6, NEURL1, CADPS2, ADAMTSL2, NETO2, IGFBP2, DMP1, CAB39L, CNNM2, STAP1, LINGO2, ANXA13, DENND1A, S1PR1, FKBP2, ADAM12, XPO5, OLFM4, CCNB2, SCMH1, MCM3, TKT, ACTA2, LUM, VIPR1, PTPN1, CCDC171, CRIP2, DNAAF4, CALML5, SLC12A2, PREX2, NPAS3, TPX2, CIART, G0S2, CEP290, MNS1, UBE2C, PTPN22, SLITRK6, MANF, XBP1, SEC61A1, SLC7A11, ESRRG, DCLK2, TEX14, CENPW, PHACTR1, INSR, MGLL, GPR84, SLC7A2, TMEM178A, MAP1A, KRT18, FHL2, CPE, MYLK, VEPH1, ULK4, ADGRL4, EPHB1, PTPRM, GALNT13, IGFBP6, LMNB1, ACE2, SV2C, KCNE4, AQP9, KRT8, COCH, CNTN5, CACNB2, ETV1, ST7L, FBN2, TNIP3, CYBB, PLD1, NBEA, ASXL3, SLC4A10, PPP2R2B, DNAJA4, BUB1B, DOCK5, ANXA4, PRXL2A, CLEC3B, HSPH1, ECRG4, SULT1C4, DSP, ADAMTS1, KCNJ2, PKHD1, RGS2, SLC43A1, MMP7, RXFP1, CHML, MCM6, SERPINF1, PDE1C, NFKBIA, CCDC172, ENPP6, ROR1, ILDR1, CCDC178, SEC24A, PROCR, DPP10, CTNNA3, DYNLT2, TAF4B, IGF2BP3, CPNE8, CNTN1, SLC35F4, ALAS1, FMO2, WDPCP, TCN1, KCNK1, IL1RN, SNCA, COL24A1, S100A6, GCLC, DNAAF9, CNTLN, THSD7B, ADAMDEC1, SUGCT, SLC23A1, LUZP2, MAP3K8, ARL4C, SELL, NLRP3, AGBL1, KLF12, ATPAF1, CD48, EDN1, DOCK4, DGKI, CADM1, KLF5, SRGN, CRACD, S100A14, SGCG, EMSY, LTF, LMOD1, COL25A1, C5AR2, PLCB1, ZNF521, RNASE10, FMNL2, CD300LF, HLA-DMB, MECR, MIS18BP1, NARS2, WWOX, CCDC38, ZNF662, TFF2, DPT, ENC1, ZNF804A, IFNGR1, ZRANB3, DCDC2, PDZK1IP1, NHERF2, IL22RA2, DES, HHAT, CA12, SNTG1, CDH8, GPRIN3, BCAS1, FLT3, CHST9, CCR1, RHEX, ADGRV1, THSD7A, NPC1L1, ICOS, TPST1, FLT4, CRELD2, AHR, RAB30, FN1, ANXA1, CFTR, MMRN1, MAP3K21, AMIGO2, LTBP1, SUSD4, FAM174B, ASB18, CRTAM, COLEC10, TTI2, PECAM1, NKAIN2, C7, ADAM8, NDST4, HSPA12B, GCNT1, CLDN7, MYO1D, COL6A3, PCDH15, PLK1, COL11A1, ETNK2, ZNF804B, HK3, BATF2, CLDN4, ARHGAP22, CXCR6, SERPINF2, PLTP, DENND4A, SPON1, AOAH, CXCL9, ATG12, AFF3, TMEM100, IGFBP7, TACR1, RASGEF1C, CCDC80, S100A4, ACOXL, TNFSF4, ERP29, GRB10, OR51B4, TNF, PCYT1B, ERC2, CFAP418, RNLS, RIPPLY3, NCAPG2, ANKS1B, MASP2, CD84, SLC37A2, FRMPD4, CD69, CPB2, HSD11B1, SNX10, SLCO4C1, GLA, STXBP5L, TPM2, REXO2, ADGRF5, DIAPH3, FGD2, RYR2, LDB2, TK1, PPP2R3A, LY86, PPFIA2, PSAP, PDE7B, NUBPL, GPC3, COLEC12, HMOX1, INMT, MEIS2, APOH, JAG2, PLIN2, KNL1, CCNB1, POLK, NTRK2, BICC1, KIF22, FAM107A, PDE2A, ADAMTS4, MARCKSL1, AURKA, TMX4, XPNPEP3, HTR2B, CSF1R, TLL1, PPFIBP1, PLP1, CDH2, TREM1, RGS1, LRRC2, PDIA6, RNF169, EAF2, CKB, CLIP1, TBC1D4, UNC79, ITM2A, SEC11C, CLNK, SRGAP1, PGM5, MTUS2, MMP8, TPST2, SLC9A7, GSN, LSAMP, MXRA5, KHDRBS2, DEFB1, CYP7A1, MARCHF3, CTSS, PDCD1LG2, IL12RB2, LIFR, PTPRO, JMY, CFAP210, WDFY4, RNASE6, EPHA6, FASLG, GRIA4, SPON2, CD74, VGLL3, CCSER1, TIPE3, CENPL, HSPA5, SVEP1, LGI2, MUSTN1, CD93, CAVIN2, NEO1, DMXL2, BLVRA, PDZRN3, NEK10, S1PR5, CPA6, VSTM1, ARL15, GC, CHN1, ACOT11, SPP1, VWF, POSTN, PALMD, HIPK2, PROK2, RARRES1, SYNPR, F3, SNED1, FHIT, MAML2, IL33R, CDC20, CTSZ, RALYL, CCDC181, UNC5D, SIDT1, SGO2, OTUD7A, ASPN, ARFGEF3, DGKB, CNTN4, TBC1D5, ELF3, GZMK, PITRM1, DCC, ANGPT2, GZMA, NELL2, GALNTL6, EGR2, C5AR1, PPP1R13B, LARGE1, AK5, PDE3A, MAP3K7CL, PRDX2, SBF2, TNFRSF9, CDH13, HIGD1B, HHIP, COL14A1, USPL1, ADAMTS17, CXCR4, CDC25C, RASL11A, NES, NCKAP5, COL28A1, SOX18, TG, ANLN, GPX3, CCNF, MYH11, VCAN, TET3, CH25H, KLRB1, KLHL31, REM2, RALGPS2, STXBP4, ALDH1A1, AIF1, APOA1, SEMA3E, NSMAF, PRR5L, RGS13, PLVAP, A2M, CHRM5, FOXA2, THBD, MAPT, CNTNAP2, IL6, TRIB1, KIF27

Column: ADVS-12-2413819-s001.xlsx-Muscle-gene
Genes (1299): MAPK13, YPEL3, ATP5MC3, PRDX5, SPI1, ETS1, BEST1, SLC1A5, VIM, KLF7, PLD3, MYLIP, SNF8, PLOD2, COX4I2, KLRD1, CCND3, TAOK3, APH1A, LAMB2, AIF1, PSAP, PTPRM, FOSL2, CTSK, MACF1, PREX1, UTRN, AGPAT2, MPZL1, DPYD, FABP5, FXYD6, LGALS1, PGK1, SAP30, GAPVD1, IER5, RHBDD2, LGALS3, CALM1, ADGRE5, COL6A3, PPA2, MAFG, GLIPR1, SAP18, GMPR, DDX5, CKAP4, CD302, HSBP1, PTAFR, PINK1, ERG, PTTG1IP, NELFCD, RPN2, EIF4A1, IRAK3, VWA1, COP1, ALDH1L1, CLU, PTPN2, CERS2, HNRNPH3, LCP2, RPL27, COL6A1, ARHGAP15, WBP2, PUM1, SEC14L1, GNG11, LTBP1, NCF2, SECISBP2, ABCA8, TPI1, FYN, WFS1, EMB, JUN, ING2, SOD3, NRP1, SEM1, CAVIN3, EDNRA, ADAMTS9, CANX, PRSS23, PLEKHA4, PIK3R1, DUSP1, CDC42, RRBP1, SLC44A1, KARS1, SRGN, SEMA3B, TLR4, APOE, SERPING1, ACTR8, GNB1, ANXA5, RPL15, FLCN, HSPH1, SEPTIN9, RGS5, GARS1, FAM117B, SLC38A2, LPP, TCIRG1, GTF2E2, GPRC5B, NUCB1, PAFAH1B1, GATA2, CPE, IFITM5, COX17, RNF149, PLXDC2, DOCK9, AP1S2, CTSF, VAV1, THBD, TALDO1, INPP5D, HES1, FCGRT, TRDN, EIF3F, ZDHHC18, UBALD2, SRSF11, NAMPT, PSTPIP1, EEA1, CLEC14A, SMPDL3A, HK1, PREX2, EGFL8, RFLNB, PDK4, CWC15, SMOC2, YWHAH, CAT, OSCAR, DEGS1, LIMD2, RPS14, COL3A1, JUNB, FGR, ARL4C, S1PR1, SMS, PCMT1, FLNA, PCP4, HERC6, TSPO, RPS23, C11orf58, TRA2B, MYO1B, EPHX1, RPS13, TRIB1, SPRY1, CLIC1, PTPN1, MAPK8IP1, RAB32, ZC3H10, YWHAQ, ADAMTS1, QKI, GIMAP6, SNX3, CDO1, NUCLEOLIN, LST1, RBIS, ITSN1, CXCL16, NFIL3, TMEM131L, FBLN5, CKS2, ARPC1B, MORF4L1, CD36, BHLHE40, ATP6AP2, RFTN1, EGR1, COL1A1, CTNNA1, XBP1, SND1, PLPP3, TENT5A, GADD45B, PDLIM7, DNASE1L1, HEXIM1, ATP2A2, IL6R, YBX3, PYGL, PRCP, PI4KA, KDM5B, DDIT4, MYH9, MGLL, SPCS3, CSF1R, RALGAPA1, CD86, PPP2CB, STX7, MYF5, SKP1, ROBO4, APLP2, RARRES1, CD63, CKM, UBXN1, IFNGR1, FOS, SERINC3, TKT, FBXL5, VPS13C, BCAS1, ZBTB16, RPL19, CCNG2, DHRS7, TMEM88, LMO4, TMEM131, RGS1, SAT1, IRF2, GSDMD, CDH19, ZBTB1, BNIP3L, CSRNP1, VASP, S100B, PKM, CDA, NCKAP1L, DLL4, TRIM22, CD47, SLC44A2, CCDC71L, WDR1, CYP27A1, S100A13, BANF1, PIAS1, S100A6, PDCD6, NDUFS5, IRS2, LAMTOR4, RBM8A, CRYAB, SEC61B, ABLIM3, APOA1, MAP3K8, RPS20, CNDP2, PA2G4, TRAT1, NFKBID, TM9SF2, SDK1, WARS1, SPTBN1, IVNS1ABP, PARK7, RAB11A, HSPB1, CYRIA, SERPINH1, CHST11, IL18, ALOX5AP, AKR1A1, NMI, MXD1, CNN3, VSIR, RAB24, ATP5F1B, TUBA4A, MECR, IL1R2, MACROH2A1, CD9, CMTM7, ENO1, EGR2, IFIT2, DBNL, AHNAK, TMEM120A, LDB2, HDAC7, RPL36A, CYBA, HMGB2, LAMB1, SELL, NCF1, MCAM, CLIP1, CTSZ, FBN1, SUCLG1, BRD2, RPS11, PCBP1, PPP1R15A, GZMM, ARHGDIB, HSPG2, PRELID1, STAT1, CDC50A, PRXL2B, CD53, SERBP1, RAN, H2AC21, IFRD1, PTK2B, PRP4K, TMCC1, MPZL3, RPL29, LY86, S100A4, UBR1, RNF13, FAM220A, OGN, LAMP2, FGFR1, FERMT2, TACC1, TM4SF1, TMED10, EGFL7, EEF1B2, ARHGAP30, HERC1, SSR2, HTRA1, CALD1, C12orf57, HEBP1, BASP1, TPT1, QPCT, GCKR, IGFBP7, OSTF1, PPP1R12A, CRIM1, FKBP2, C1orf54, ABCA9, SRSF10, DNAJB1, PPP1R14A, ABCC9, IQGAP2, HDLBP, CALML5, TAGLN2, FN1, EDNRB, GDI2, TMEM140, RPL13A, MYH7, SGK1, APP, RPS6KA1, LMBRD1, RPL4, EWSR1, ADISSP, EBF1, NDRG2, FKBP5, PTP4A2, CHCHD2, SNCA, PAM, CLK1, INPP4B, RNASEK, PIK3CA, RPN1, SCN7A, NAP1L1, THRAP3, TLN1, BRD9, C5AR1, EZR, CCDC88A, REEP3, TBXAS1, MAFF, LRRN4CL, RABAC1, UBA6, RAC1, NUDT5, MMP25, YWHAB, FUCA1, HEXB, PNISR, RB1CC1, UBE2D2, SGO2, MRC2, TGFBI, NSD3, CTSS, MAP4K4, SH2D3C, RPS9, RPS16, GSTO1, EIF4G3, NFIA, MXRA8, SEPTIN11, MARCHF6, ECM1, CTSD, SNRK, GFPT2, ARHGAP29, LRRFIP1, CKB, SESTD1, COXFA4, SYNE2, RPL24, RUNX1, TNFRSF1A, PNPLA2, IER2, MBP, MNDA, BZW1, STOM, ELL2, FST, EFNA1, LAMP1, PELI1, EP300, SEC62, MAT2B, PSIP1, CLTA, LMNB1, CA12, TRIP10, EPB41L2, SLC29A1, PABPN1, PCOLCE, TBC1D9, RPS19, CAVIN2, CAV1, MAF, CCDC93, LAMTOR3, EMP3, SRP14, RASIP1, COL14A1, NPC2, HSPA2, ARPC4, HNRNPM, PCF11, PTGDR, ITGAX, MBOAT7, SNX10, JAK1, PTPRE, JUND, JMJD1C, TIPARP, WDFY3, AZIN1, SERPINF1, SLC15A4, SKAP2, IER3, LAMA4, TAX1BP3, S100A12, PEAR1, RHOH, LAPTM4A, PSMA2, OSMR, CD69, APOLD1, H2AJ, VASN, SCD5, ATP5F1C, SCAF11, MEF2C, STK17A, ABLIM1, POLR2F, RTF2, C8orf89, APBB1IP, RAP1B, TAGLN, CBL, BCLAF1, MEDAG, MPZ, CILP, UBA52, AK2, UQCRC1, OGFRL1, PRKAR1A, H2AC20, USP3, RBMS2, HIPK2, BRD4, HSPA8, FAM43A, DERA, PCOLCE2, PACSIN3, IFI6, HCLS1, CXCR4, NDUFA1, DOCK10, KCNE3, CCNL2, HSP90B1, VDAC3, HHEX, MSL1, SUB1, DCN, VCL, OSBPL9, TCF25, SEC63, ACSL4, DDX3X, CDKN2D, NTRK2, CLK4, RUNX2, NGDN, G0S2, CD74, ASAP2, COL12A1, CAPZA2, TUBB4B, SNAI1, CCDC80, GRINA, ACTN4, MARCKS, BIN2, AP3B1, TSPAN13, IRF9, VAMP8, RPS12, SLC2A1, ALAS1, KCNJ15, CALM2, SSPN, LGMN, CENATAC, SYTL3, PLEKHO1, TIMP2, COTL1, ICAM3, HCK, HLA-DMB, MFF, BUD31, PTPRB, DUSP6, NCF4, MAT2A, COL28A1, GDI1, RBBP6, RPL23, SPATS2L, ATF3, PTPRS, TEX14, LIMCH1, UBE2B, TUBA1B, SDF4, ST13, DTX2, ARF6, PRAM1, RGCC, PLTP, FAM91A1, JPT1, HK3, NME2, SIRT7, LAP3, NSRP1, CDKN1C, PTPN12, SLC20A1, FBLN2, ANXA7, SRI, AAMDC, SOCS3, ACKR3, LYST, C1orf162, GIMAP8, DSTN, CCR1, AOAH, AUH, FMO2, LGALS3BP, TLCD1, PSME2, AFAP1L2, RILPL2, BTK, PSMA6, GPCPD1, GPX3, PTGIS, FGL2, PLBD1, TMBIM4, NFKBIA, ZFP36, SECISBP2L, CYSLTR1, CYCS, HNRNPF, ATG3, SLC25A28, MYO1F, MMP1, CTSC, ADK, VIT, NUCKS1, S100A1, RCN1, SMAP1, COL5A3, IFNGR2, SCCPDH, TLR7, RPL9, ITGA7, COMMD6, CHD4, ARPC3, C1R, EVI2B, LUC7L3, ITGAM, CD48, HLA-DQB2, EIF5, CD81, HNRNPA1, SDC2, OLFML3, SERPINA3, CXCL8, TMBIM6, EEF2, GADD45G, KIF5B, MYH10, NDUFB1, NUP50, ATP11B, GUCY1A2, HSP90AA1, ETS2, TXNIP, LCP1, CD93, RARA, COL5A2, AKAP7, VKORC1, VGLL3, MGP, MMRN1, SLC16A3, LACTB, DNAJB4, NONO, RGS2, BAZ2B, SRP19, OSTC, CNTRL, CYRIB, KCTD12, ZFAND5, SYK, PER1, LDHA, CAP1, FIBIN, NET1, MESD, GLCCI1, SON, SFPQ, PNRC2, MMP2, LUM, ATRAID, CREG1, HNRNPL, TUT7, VWF, RPL22, HSD17B11, SSTR3, XPO6, CXCL12, MAP1B, ZEB2, NFE2, C1S, PPL, CPNE3, GAS1, COL4A2, TLR1, CHRNB1, CHMP2A, DDX39B, ARID4A, CD151, PLAU, KANK3, GOLIM4, PTPRG, MMRN2, TUBB6, LRPPRC, NFE2L2, MARCHF7, TIMP3, ATP5F1A, DPP6, SLC25A3, SPARCL1, ABTB1, SUPT4H1, CTSH, COL6A2, ITM2A, MYL12A, ZYX, PPP1R3B, IRF7, PLXNC1, COX5B, HIGD1B, N4BP2L1, TREM1, KCTD11, PALMD, ZBED6, CPQ, LGI4, KMT2E, PMP22, MYCBP2, FAP, RPS28, ADAMTSL4, NHERF2, P4HB, CREM, KIF19, MYADM, ATP6V1G1, ARF3, HSPA6, PCDH17, SMTN, ERP44, IGFBP6, TINAGL1, DPT, GADD45A, RPL35A, CAPZA1, PSMB10, SKAP1, MYLK, MAP3K5, TNNC2, ADD3, RELN, TPMT, ILK, ARHGAP10, LAMC1, DEFB1, B2M, VAPA, ABI3BP, NT5C3A, ARL4A, NLRP3, RSRC2, PFKP, FNBP1, GLO1, DNAJA1, TTN, CAPZB, THBS1, SSH2, TMED9, ISCA1, CD200, BCAM, RAB31, ERP29, SPARC, GJA4, S100A16, IL10RB, LMNA, ATP1B3, UBL5, CCN1, SMIM10L1, NECTIN3, VSIG2, CDC42EP3, SERTAD1, ITGB1, HDHD3, PLBD2, BCL6, GPI, DUSP2, CSF3R, PXK, VNN2, RASSF1, NFKBIZ, RAB1A, COLEC12, EHD1, RRAGA, TFPI2, RUBCNL, HLA-DMA, SVEP1, GLA, SORL1, BACE2, AP2A2, EVL, ARAP1, ACADVL, FGL1, BLTP1, SLC25A5, EPS8, PALS2, TPM2, ANKRD17, CLDN5, NUAK2, TENT5B, RPS26, CTNNAL1, ANXA3, RBPJ, SRSF3, STK38, BLVRB, RTN3, MYC, COL4A1, NIBAN1, LMCD1, PDLIM4, UPP1, EFEMP1, SYNCRIP, NCAM1, MMP8, CCPG1, PSME1, LYN, NDEL1, THBS4, SSR1, TG, GRB2, VAV3, RCSD1, UAP1, PYCARD, ACTR2, ABCA6, IL15, KLC1, HSPA5, EIF1, CHMP3, SFRP5, GRK3, FAM107B, RPL6, H2AZ2, RLF, EEF1D, PLEK, COMMD7, SMAP2, RPS6, HID1, ECM2, CD82, SP100, PPA1, ERH, SQSTM1, SERPINB1, SEPTIN7, TSC22D3, HDAC1, KTN1, FIS1, AFDN, ARPC5, KLF6, TXNDC11, UCP2, TOB1, EIF3K, ACTA2, CYTH2, UBE2R2, DDIT3, MDH2, FAM107A, PDE1C, ALDH2, PICALM, RPL37, SRSF5, GRN, NDUFS2, SERPINE2, EEF1A1, U2SURP, FABP4, SAMD9, PTGS1, STAT6, UACA, PIP4K2A, DYNLT3, PECAM1, CD3G, MFAP4, SNRNP70, HPCAL1, ITIH5, MYL6, NUP98, LAMTOR2, RPS27L, UBB, ARL8B, CD2, ADGRF5, SMARCA5, RALGAPA2, TCF4, SLC7A7, PTGES3, RPL7, PNRC1, SGCE, RPS2, PLSCR1, SRSF7, MATN2, ARAP3, GMFG, PHYHD1, KRTCAP2, FYB1, RPL28, CDH13, ESAM, HSPA9, PLS3, TIFA, CELF2, MFGE8, TGFB1I1, TNXB, NAV1, IL1RN, SLC2A9, LMOD1, RHOBTB3, SULF2, RNF10, CTSA, CFI, ADAP2, CRISPLD2, PABPC1, SORCS1, TBC1D9B, FBLN1, JTB, ASPN, TAGAP, IFIT3, GNA15, RIPOR3, ANXA1, BTF3, AGTR1, ARPC2, TSPAN3, RNASE6, ENDOD1, KLF10, DOCK8, TAGLN3, ECSCR, HELZ, FAS, PLAC8, RESF1, GAS6, MAEA, RPL13, RIPOR2, PTPRCAP, GRB14, FILIP1L, MTSS1, MTCH1, HMOX1, MYOC, C16orf54, PPP2R5A, ANXA2, ATG16L2, TNS2, EFEMP2, CORO1B, ATP2B1, LBR, CTDNEP1, DAGLB, CCNL1, ASPH, CCNI, DES, CADM1, PDLIM1, MATR3, MICU2, PIK3CD, ADIPOR1, PLIN2, TLR2, LTBP3, VDAC1, MEF2A, PPP1R18, RPS10, CD44, ARRDC2, CDC42EP4, GPSM3, NR4A2, CAPG, TPM3, ATP6V0D1, TANC1, CYB5R4, NCOR1, EIF3D, EGFLAM, C5AR2, CD3E, LRP1, FAM120A, RPS7, DOCK11, SRSF6, CD68, PPFIBP1, RPL26, FNDC3B, NPR1, PDGFRL, BLVRA, ISG20, CITED2, PDIA3, LEPR, GPX1, PLP1, CNP, RNASE4, MICOS10, EEF1G, CHD9, JAM2, TRAF3IP3, CMTM3, RPL10A, PLLP, OAZ1, SPMIP1, SSR4, NDUFB4, MAFB, NR4A1, ATP5PB, USP15, PGD, RPS5, ATP5PO, USP54, CTNNB1, LRRFIP2, PRDM2, CORO1A, CFP, CNBP, TNFRSF21, FHL5, AGA, NID2, ALDH1A1, FXR1, COL1A2, CCT2, PPP1R10, UBAP2L, PHACTR2, VPS26A, LAPTM5, FLOT1, MCL1, ALDOA, PRR13, IL4R, RPL36, EDEM1, RPL12, FRMD8, MLIP, CTSW, ATOSA, SERTAD2, SQOR, BTNL9, MGST3, PTP4A1, LAPTM4B, KBTBD11, BTG1, CNOT1, LTBP4, ADGRL4, POU3F1, PEBP1, RAB5IF, COX4I1, C6orf62, VCAN, IL18RAP, RPLP2, GSN, TPD52, LRP10, ENPP2, CYTH1, CNRIP1, EIF4G2, TOB2, CYBB, VDAC2, COX7A2L, CCR2, DENND3, AP2M1, SYNGR2, NRN1, EGLN3, FGFR4, HSP90AB1, SLA, GNAI1, DCLK3, GYG1, PLK2, SLC11A1, GABARAP, LAMA2, ATP1A1, EVI2A, KCNJ8, LY6E, CTSB, DAAM1, CERT1, ZBTB22, VCAM1, PRKD1, GLUL, RNF167, ANK3, TAF7, PTPRC, IGFBP5, HSD11B1, SOS2, SLPI, RNF130, LCK, DDX46, AKAP12, TMPRSS5
